Source: Rummagene, which extracts columns of genes from supplementary tables. Genes are given as human symbols even where the study used another organism, and not in the table's order.

Genes (29): ARAP1, ARAP2, ARFGAP1, ARFGAP3, ARHGAP1, ARHGAP4, ARHGAP5, ARHGAP6, ASAP1, ASAP2, CHN1, ELK1, FOS, FYN, HRAS, JUN, LCK, MAP2K1, MAP2K4, MAP3K1, MAPK3, MAPK8, NCF2, PTPN7, PTPRC, RAC1, RAF1, RALBP1, VAV1
Column: 41467_2018_7021_MOESM8_ESM.xlsx-Supplementary_Table_6d_T-cell-GeneSymbol
Caption: RAS signaling, telomerase regulation and P53 activity in all four tumor types (Supplementary Tables **6**)  Supplementary Data 6

Genes (22): AKT1, AKT1S1, AKT2, AKT3, BRAF, CCND1, CDK4, EGFR, ERBB2, ERBB3, ERBB4, GSK3B, HRAS, KRAS, NRAS, PDK1, PTEN, RAF1, RHEB, RICTOR, TSC1, TSC2
Column: 41467_2018_7021_MOESM18_ESM.xlsx-Supplementary_Table_16-Gene
Caption: significant association between seven genes and distant metastasis (Wald Padjusted < 0.05; Supplementary Table **16**)  Supplementary Data 16

Genes (39): AKT1, AKT2, AKT3, ATM, BRAF, BRCA1, CCND1, CCND2, CCNE1, CDKN2A, CHEK2, EGFR, ERBB2, IGF1R, IGF2, IKBKB, KRAS, MAP2K4, MAP3K1, MAPK9, MDM2, MDM4, MTOR, MYB, MYC, NBN, NF1, PAK1, PIK3CA, PIK3R1, PTEN, RACK1, RB1, RHEB, SQSTM1, TP53, TP53BP1, TSC1, TSC2
Column: 41467_2018_7021_MOESM24_ESM.xlsx-Supplementary_Table_21-NAME_BRCA_Module_1
Caption: Supplementary Data 21

Paper: PMC6232113
